Paper: PMC8828858
Gene lists read by software from the paper's tables and supplementary files (Rummagene). Names were converted to human gene symbols, whatever the organism studied; row order is not kept.

Column: 41598_2022_Article_6143.nxml--Gene
Caption: Perilipin family proteins, with five recognized members (PLIN**1**)  Primer list and sequencesSREBP-1PPARγSCD1FASACCDGAT1DGAT2β-cateninPLIN1PLIN2PLIN3FOXA1ApoBFABP1GLP-1Rβ-actin
Genes (10): DGAT1, DGAT2, FABP1, FAS, FOXA1, GLP1R, PLIN1, PLIN2, PLIN3, SCD
